Gene lists read by software from the paper's tables and supplementary files (Rummagene). Names were converted to human gene symbols, whatever the organism studied; row order is not kept.

Genes (188): ABHD17A, ACLY, ADRA2B, ADRM1, ALAS1, ALDH16A1, APC, AQP7, ARF6, ARHGAP33, ARID5A, B4GALT2, BAP1, BECN1, BNIP1, BRD4, C19orf53, CCAR1, CCDC47, CCDC59, CD101, CDX2, CEBPB, CHCHD1, CHN1, CKS1B, CLEC11A, CNTN1, COA5, COX20, CRHR1, CTU2, CUL1, CUL2, CUL4B, DCTN1, DDX49, DDX5, DEXI, DGAT1, DHDDS, DLX3, DPY30, EPC2, EWSR1, EXOC2, EXOSC1, FECH, FOXD4L5, FOXN1, FURIN, GAR1, GDF2, GOLGA8H, GOLGA8N, GRWD1, GSK3A, GSPT1, GTF2F1, GTF2H2C, GTF3A, H2BC13, HIF3A, HMBS, HNRNPA3, HOXD10, HOXD12, HSD17B14, INTS10, INTS13, KCNJ4, KCNQ4, KIF14, KMT2B, KPNA2, KRTAP2-3, KYNU, LEMD2, LENG1, LENG8, LILRB5, LIMS4, LIN37, LIN52, LTV1, MASTL, MCL1, MED31, METAP1D, MICU1, MRPL10, MRPL23, MRPL4, MRPL43, MRPS30, MST1, NAA30, NAA38, NBPF4, NCOA4, NDUFA13, NECTIN2, NLRP2, NUTM2A, NUTM2B, OR13A1, OR4F21, PDE4DIP, PJVK, PLD3, PNN, POLR1F, POMP, POTEI, PPIAL4F, PPOX, PPP1R37, PRKRA, PROX2, PRPF4, PRPF6, PTK2, RASGEF1A, RBM10, RBM15, RDH13, RELB, REV1, RFC1, RPL14, RPRD1B, RRAGC, RSPH6A, RUMY3, SAP30BP, SEC16A, SETD2, SFTPA2, SLC17A7, SLC1A5, SLC6A17, SNAP29, SNAPC4, SNRPB, SPI1, SRP19, ST3GAL3, SUCO, SUPV3L1, SURF6, TADA1, TAF1, TAF1A, TBP, TEFM, TGS1, THOC5, TIPIN, TM2D1, TM2D2, TMEM143, TMEM147, TMEM72, TP53TG3C, TP53TG3D, TRAPPC3, TRNAU1AP, TRPV3, TTC4, TTF1, TTI2, UBE4B, UQCRHL, UQCRQ, UROS, USP17L28, VPS26A, WARS1, WASHC2C, WNK1, WNT3, XRN1, YBX1, ZBTB11, ZC3H13, ZNHIT6, ZW10, ZWINT
Column: 41467_2021_24841_MOESM5_ESM.xlsx-baseline_sythetic_lethals-EGFR_synthetic_lethal_192
Caption: DMSO treatment condition of oncogene-expressing cells but not vector control PC9 cells (Supplementary Data **3**)  Supplementary Data 3

Genes (192): AARS2, ACOX1, ADRM1, AFF3, ALAS1, AMY2A, ANAPC15, ANGPTL6, AP3M1, APC, AQP7, ATXN7L2, AURKAIP1, BECN1, BICRA, BPTF, BRD4, BYSL, C6orf136, CCAR1, CCDC12, CCDC137, CD101, CENPA, CENPH, CENPT, CEP192, CHD8, CLASRP, CNOT9, COA5, COPZ1, COX5B, CPAP, CRLS1, CT47A6, CTU2, CWC15, DCPS, DDX49, EEF1B2, EMC1, ERBB3, EWSR1, EXOSC1, FBXO46, FECH, FEN1, FH, FLT3LG, FOXD4L1, GAGE12I, GAR1, GEMIN5, GET4, GOLGA6L6, GOLGA8H, GOLGA8J, GSPT1, GTF2F1, GTF3A, HAO2, HDAC3, HIF3A, HMBS, HOXD12, HSPA14, INTS10, INTS13, KAT2A, KPNA2, LARP1, LENG1, LIN37, LIN54, LINC02210-CRHR1, LTV1, MARK2, MASTL, MED10, MED15, MED16, MED17, MED31, MRPL14, MRPL27, MRPL4, MRPL45, MRPL46, MRPS18B, MRPS2, MRPS27, MTG2, MTPAP, MYL12B, MZT1, NAA38, NBPF4, NCAPH2, NCOA4, NDUFA11, NDUFAB1, NDUFV2, NPY4R, NRDE2, NUDT4, NUP205, NUTM2A, PABPC1, PAK2, PGBD3, PI4KB, PITRM1, POLR1G, POLR2H, POMP, POP4, PPIAL4D, PPIAL4F, PPP1R37, PRAC2, PRP4K, PRPF18, PRPF4, PRPF6, PTPA, RAD17, RAD23A, RBM15, RFTN1, RGPD5, RUMY3, SCO1, SEC61B, SEC62, SETD2, SGF29, SLC17A7, SLC1A5, SLC3A2, SLF2, SMG6, SNAP23, SNAP29, SNAPC3, SNAPC4, SPCS2, SPDYE5, SREK1, SRP19, SRP68, SRRD, STAG2, SUPT3H, SUPV3L1, SURF6, TADA1, TAF12, TAF1A, TASOR, TBC1D28, TBCB, TFB2M, TGS1, THOC5, TIAL1, TIMM29, TIPIN, TM2D1, TMA16, TMEM131, TP53TG3D, TRAPPC2, TTC4, TTI2, UBE2D3, UQCRQ, UROS, USP15, USP17L28, USP44, UTP14A, VBP1, VPS45, WRAP53, ZBTB35, ZNF230, ZNF236, ZNF492, ZNG1B, ZNG1F, ZNHIT6
Column: 41467_2021_24841_MOESM5_ESM.xlsx-baseline_sythetic_lethals-KRAS_synthetic_lethal_194
Caption: DMSO treatment condition of oncogene-expressing cells but not vector control PC9 cells (Supplementary Data **3**)  Supplementary Data 3

Genes (132): ACOX1, ACTR8, ADRM1, ANAPC10, AP1S3, ARF6, ARID5A, ASPM, BEND3, BNIP1, CATSPER1, CCAR1, CCDC124, CCDC47, CD58, CENPH, CENPT, CEP192, CHN1, CIAPIN1, CNOT2, COA5, COX10, CRLS1, CTU2, DARS2, DNM1L, DNPEP, ELP4, ENY2, EPHA3, EWSR1, EXOSC1, FBXL20, FBXL5, FBXO5, FGFR1OP2, FLII, FLOT2, FMNL1, FN1, FURIN, GCLC, GLS, GOLGA8H, GOLGA8J, GOLGA8N, GPR45, HIF3A, HK1, HNRNPA3, INTS10, INTS13, IREB2, JOSD2, KCNC3, KLF1, KMT2B, LILRA2, LIMS3, MED27, MED29, MMGT1, MRPL10, MRPL14, MRPL4, MRPL45, MYO7B, NAA38, NBPF8, NCAPH2, NDUFS3, NEK2, NRXN2, PCYT1A, PITRM1, PRAMEF6, PRKRA, PRPF4, PRR12, RDH13, RELB, RHOC, RPL36A-HNRNPH2, RPRD1B, RRP36, SLC6A17, SLC7A10, SNAP23, SNRPB, SPANXD, SPI1, SREK1, SRRM1, SRRM2, STEEP1, STRIP1, SUCO, SUGP1, SUPV3L1, SURF6, TADA1, TAF15, TAF1A, TBCA, TEAD3, THOC5, THOP1, TIMM22, TIMM29, TIPIN, TLK1, TMEM127, TP53TG3C, TUBB8, TUBGCP6, UFC1, UQCRHL, UQCRQ, USP17L30, VMA22, VPS26A, VPS45, VPS72, WASHC2C, WSB1, ZC3H4, ZNF114, ZNF205, ZNF284, ZNF526, ZNF776
Column: 41467_2021_24841_MOESM5_ESM.xlsx-baseline_sythetic_lethals-RIT1_synthetic_lethal_134
Caption: DMSO treatment condition of oncogene-expressing cells but not vector control PC9 cells (Supplementary Data **3**)  Supplementary Data 3

Genes (1242): AAMP, AARS1, AASDHPPT, ABCB7, ABCE1, ABCF1, ABT1, ACO2, ACTL6A, ACTR10, ACTR3, ACTR6, ACTR8, ADAT2, ADSL, AFG2A, AFG2B, AFG3L2, AHCY, AIFM1, AKIRIN2, ALDOA, ALG1, ALG11, ALG13, ALG14, ALG2, ALG8, ALYREF, AMD1, ANAPC10, ANAPC11, ANAPC15, ANAPC4, ANAPC5, ANKLE2, ANLN, AP2S1, AQR, ARCN1, ARGLU1, ARL2, ARMC7, ARPC4, ASCC3, ATIC, ATL2, ATP13A1, ATP1A1, ATP2A2, ATP6AP2, ATP6V0B, ATP6V0C, ATP6V0D1, ATP6V1A, ATP6V1D, ATP6V1E1, ATP6V1G1, ATR, ATRIP, ATRX, BARD1, BCAS2, BCCIP, BCL2L1, BCS1L, BDP1, BET1, BIRC5, BLM, BMS1, BNIP1, BOD1L1, BORA, BPTF, BRCA1, BRCA2, BRD4, BRD8, BRF1, BRIX1, BTAF1, BUB1B, BUB3, BUD13, BUD31, BYSL, C18orf21, C9orf78, CAD, CARS1, CCDC86, CCNA2, CCNH, CCNK, CCP110, CCT2, CCT3, CCT4, CCT5, CCT6A, CCT7, CDC123, CDC16, CDC20, CDC23, CDC37, CDC40, CDC45, CDC5L, CDC6, CDC7, CDC73, CDCA5, CDIN1, CDIPT, CDK1, CDK12, CDK9, CDT1, CEBPZ, CENATAC, CENPA, CENPH, CENPL, CENPM, CENPN, CENPW, CEP135, CEP152, CEP192, CEP57, CEP85, CEP97, CFDP1, CHAF1A, CHAF1B, CHEK1, CHERP, CHMP2A, CHMP3, CHMP4B, CHMP6, CHORDC1, CIAO1, CINP, CKAP5, CLASRP, CLNS1A, CLP1, CLTC, CMPK1, CNOT1, CNOT2, CNOT3, COA5, COASY, COG2, COG3, COG4, COG8, COPA, COPB1, COPB2, COPE, COPG1, COPS2, COPS3, COPS4, COPS6, COPZ1, COQ4, COQ5, COX10, COX15, COX5B, COX6B1, CPAP, CPSF2, CPSF3, CPSF6, CRCP, CRLS1, CRNKL1, CSE1L, CSNK1A1, CSNK2B, CSTF1, CSTF3, CTC1, CTCF, CTDP1, CTNNBL1, CTPS1, CTR9, CTU1, CTU2, CUL1, CUL2, CWC22, CWF19L2, DAD1, DAP3, DARS1, DARS2, DBR1, DCPS, DCTN2, DCTN3, DCTN4, DCTN5, DDB1, DDOST, DDX18, DDX20, DDX21, DDX23, DDX24, DDX27, DDX39B, DDX3X, DDX46, DDX47, DDX49, DDX51, DDX54, DDX55, DDX56, DDX59, DDX6, DENR, DGCR8, DHDDS, DHFR, DHX15, DHX33, DHX35, DHX36, DHX38, DHX8, DHX9, DIDO1, DIMT1, DIS3, DKC1, DLD, DLST, DMAP1, DNAAF10, DNAJA3, DNAJC11, DNAJC2, DNAJC9, DNM1L, DNM2, DNMT1, DNTTIP2, DONSON, DPH5, DR1, DSN1, DTL, DTYMK, DYNC1H1, DYNLRB1, E4F1, EBNA1BP2, ECD, ECT2, EEF1A1, EEF2, EEFSEC, EFTUD2, EHMT1, EIF1, EIF1AD, EIF2B1, EIF2B2, EIF2B3, EIF2B4, EIF2B5, EIF2S1, EIF2S3, EIF3A, EIF3B, EIF3D, EIF3I, EIF3J, EIF3M, EIF4A1, EIF4A3, EIF4E, EIF4G1, EIF5, EIF5B, EIF6, ELAC2, ELL, ELP2, ELP4, ELP5, ELP6, EMC3, ENO1, EPRS1, ERCC2, ERCC3, ERCC4, ESF1, ETF1, EWSR1, EXOC1, EXOC2, EXOC4, EXOC5, EXOSC1, EXOSC10, EXOSC2, EXOSC3, EXOSC5, EXOSC7, EXOSC8, EXOSC9, FAM50A, FARSA, FARSB, FBL, FCF1, FDXR, FEN1, FH, FIP1L1, FNBP4, FNTB, FSAF1, FTSJ3, FXN, GADD45GIP1, GAPDH, GAR1, GART, GATC, GBF1, GEMIN2, GEMIN5, GEMIN8, GET1, GET4, GFER, GFM1, GGPS1, GINS1, GINS2, GINS3, GLE1, GMNN, GMPS, GNB1L, GNL2, GNL3, GNL3L, GON4L, GOSR2, GPATCH1, GPKOW, GPN1, GPN2, GPN3, GRB2, GRPEL1, GRWD1, GSPT1, GTF2A1, GTF2A2, GTF2B, GTF2E1, GTF2H3, GTF3C1, GTF3C3, GTF3C4, GTF3C5, GTPBP4, GUK1, HARS1, HARS2, HAUS1, HAUS3, HAUS4, HAUS5, HAUS7, HAUS8, HBS1L, HCFC1, HEATR1, HEMK2, HINFP, HJURP, HMGCR, HMGCS1, HNRNPA2B1, HNRNPH1, HNRNPK, HNRNPL, HNRNPM, HNRNPU, HSCB, HSD17B10, HSPA14, HSPA5, HSPA8, HSPA9, HTATSF1, HUS1, IARS1, IGBP1, ILF2, ILF3, IMMT, IMP4, INCENP, INO80, INTS2, INTS3, INTS4, INTS5, INTS7, IPO11, IPO7, IPO9, ISCU, ISG20L2, ISY1, IWS1, KANSL1, KANSL2, KANSL3, KARS1, KAT8, KCMF1, KDM8, KIF11, KIF18A, KIN, KPNB1, KRI1, KRR1, LAGE3, LAMTOR2, LARS1, LARS2, LAS1L, LENG1, LENG8, LEO1, LIAS, LIN52, LIN54, LONP1, LRPPRC, LRR1, LSG1, LSM11, LSM4, LSM5, LTV1, LUC7L3, LYRM4, MAGOH, MALSU1, MASTL, MAT2A, MAU2, MAX, MCM10, MCM2, MCM3, MCM5, MCM6, MCM7, MCMBP, MCRS1, MDC1, MDN1, MED1, MED12, MED14, MED17, MED18, MED19, MED20, MED26, MED27, MED28, MED31, MED4, MED6, MED7, MED8, MED9, METAP1, METAP2, METTL1, METTL14, METTL16, METTL3, MFAP1, MFN2, MIMS1, MIPEP, MIS18A, MIS18BP1, MMS19, MMS22L, MNAT1, MOB4, MPHOSPH10, MRPL11, MRPL12, MRPL16, MRPL17, MRPL18, MRPL19, MRPL20, MRPL21, MRPL22, MRPL24, MRPL27, MRPL32, MRPL34, MRPL35, MRPL37, MRPL38, MRPL39, MRPL4, MRPL40, MRPL42, MRPL44, MRPL47, MRPL48, MRPL49, MRPL51, MRPL52, MRPL9, MRPS10, MRPS12, MRPS14, MRPS15, MRPS18A, MRPS18B, MRPS18C, MRPS23, MRPS24, MRPS25, MRPS27, MRPS30, MRPS31, MRPS33, MRPS35, MRPS5, MRPS6, MRPS7, MRPS9, MRTO4, MTG1, MTHFD1, MTOR, MTPAP, MVD, MYBBP1A, MYBL2, NAA10, NAA15, NAA20, NAA25, NAA30, NAA50, NAE1, NAF1, NAPA, NAPG, NARS1, NARS2, NAT10, NBAS, NCAPD2, NCAPG, NCAPH, NCBP1, NCBP2, NDC80, NDUFAB1, NDUFB4, NEDD1, NELFA, NELFB, NELFE, NFS1, NGDN, NHLRC2, NHP2, NIP7, NIPBL, NKAP, NLE1, NOB1, NOC3L, NOC4L, NOL10, NOL11, NOL6, NOL7, NOL8, NOL9, NOLC1, NOM1, NONO, NOP10, NOP14, NOP16, NOP2, NOP56, NOP58, NOP9, NOPCHAP1, NPAT, NPLOC4, NRDE2, NRF1, NSA2, NSF, NSL1, NSMCE1, NSMCE4A, NSRP1, NSUN4, NUBP1, NUCLEOLIN, NUDC, NUDCD3, NUDT21, NUF2, NUFIP1, NUP107, NUP133, NUP153, NUP155, NUP160, NUP205, NUP214, NUP43, NUP54, NUP85, NUP88, NUP93, NUP98, NVL, OGDH, OGT, OIP5, OPA1, ORC1, ORC2, ORC3, ORC4, ORC5, ORC6, OSBP, OSGEP, OXA1L, PABPN1, PAF1, PAFAH1B1, PAK1IP1, PALB2, PARN, PARS2, PAXBP1, PCF11, PCID2, PCNA, PCNT, PCYT1A, PDAP1, PDCD11, PDCD2, PDCL, PDPK1, PDRG1, PDS5A, PES1, PET117, PFAS, PFDN1, PFDN2, PFDN6, PGD, PGGT1B, PGK1, PGM3, PGS1, PHB1, PIK3C3, PIK3R4, PLK1, PLK4, PLRG1, PMF1, PMPCA, PMPCB, PMVK, PNISR, PNN, PNO1, PNPT1, POLA1, POLA2, POLD1, POLD2, POLD3, POLE, POLE2, POLR1A, POLR1B, POLR1C, POLR1E, POLR1F, POLR1G, POLR2B, POLR2C, POLR2D, POLR2E, POLR2F, POLR2I, POLR2L, POLR3A, POLR3B, POLR3C, POLR3E, POLR3F, POLR3H, POLR3K, POP4, POP7, PPA1, PPAN, PPIE, PPIL2, PPIL4, PPP1R10, PPP1R15B, PPP1R2, PPP1R7, PPP1R8, PPP2CA, PPP2R1A, PPP4C, PPP6C, PPRC1, PPWD1, PRC1, PRCC, PREB, PRELID1, PRIM1, PRMT1, PRMT5, PRORP, PRP4K, PRPF18, PRPF19, PRPF3, PRPF31, PRPF38B, PRPF39, PRPF4, PRPF40A, PRPF6, PRPF8, PSMA1, PSMA2, PSMA3, PSMA5, PSMA7, PSMB1, PSMB2, PSMB4, PSMB5, PSMB6, PSMB7, PSMC1, PSMC3, PSMC4, PSMC5, PSMC6, PSMD1, PSMD11, PSMD12, PSMD13, PSMD14, PSMD2, PSMD3, PSMD4, PSMD6, PSMD7, PSMD8, PSMG1, PSMG2, PSMG4, PSTK, PTCD3, PTPMT1, PWP1, PWP2, QRSL1, RABGGTB, RAC1, RACGAP1, RAD1, RAD50, RAD51, RAD51C, RAE1, RAN, RANBP2, RANGAP1, RARS1, RARS2, RBBP4, RBBP5, RBBP6, RBBP8, RBM12, RBM14, RBM17, RBM19, RBM25, RBM28, RBM33, RBM39, RBM42, RBM48, RBMX, RBMX2, RBX1, RCC1, RCL1, REV3L, RFC1, RFC2, RFC3, RFC4, RFC5, RFT1, RFWD3, RHOA, RINT1, RIOK1, RIOK2, RNASEH2A, RNASEH2B, RNF168, RNF20, RNF40, RNF8, RNGTT, RNMT, RNPC3, RNPS1, RPA1, RPA2, RPAIN, RPAP1, RPF1, RPF2, RPIA, RPL10A, RPL11, RPL12, RPL13, RPL15, RPL18, RPL18A, RPL19, RPL22L1, RPL23A, RPL27, RPL27A, RPL29, RPL3, RPL31, RPL38, RPL4, RPL7L1, RPL9, RPLP0, RPLP2, RPN1, RPN2, RPP14, RPP30, RPP38, RPP40, RPRD1B, RPS10, RPS11, RPS12, RPS13, RPS15, RPS15A, RPS18, RPS19BP1, RPS2, RPS21, RPS25, RPS27, RPS29, RPS4X, RPS6, RPS8, RPS9, RPTOR, RPUSD4, RRM1, RRM2, RRP1, RRP12, RRP15, RRP36, RRP7A, RRP9, RSL1D1, RSRC2, RTEL1, RTF1, RTTN, RUVBL1, RUVBL2, SACM1L, SAE1, SAMD4B, SAMM50, SAP130, SAP18, SARS2, SART1, SART3, SCD, SCFD1, SCO1, SDAD1, SDE2, SDHA, SDHB, SEC13, SEC16A, SEC61A1, SEC61B, SEC62, SEC63, SEH1L, SENP6, SEPSECS, SF1, SF3A1, SF3A2, SF3B1, SF3B2, SF3B3, SFPQ, SFSWAP, SHOC2, SHQ1, SKA1, SKA2, SKA3, SLC25A26, SLC25A3, SLC35B1, SLC7A6OS, SLU7, SMARCA5, SMARCB1, SMC1A, SMC2, SMC3, SMC4, SMC5, SMC6, SMG1, SMG5, SMG6, SMNDC1, SNAPC1, SNAPC3, SNF8, SNIP1, SNRNP200, SNRNP27, SNRNP35, SNRNP40, SNRNP48, SNRNP70, SNRPB, SNRPC, SNRPD2, SNRPD3, SNRPE, SNRPF, SNW1, SOD1, SOD2, SON, SPC24, SPC25, SPCS3, SPDL1, SPRTN, SRBD1, SRCAP, SRF, SRFBP1, SRP19, SRP68, SRP72, SRP9, SRPRB, SRRM1, SRRT, SRSF1, SRSF11, SRSF2, SRSF7, SSRP1, SSU72, STIL, STRIP1, STX18, STX5, SUDS3, SUGP1, SUGT1, SUPT16H, SUPT4H1, SUPT5H, SUPT6H, SUPV3L1, SURF6, SYMPK, SYS1, TACC3, TAF1, TAF12, TAF13, TAF1B, TAF1C, TAF5, TAF6, TAF6L, TANGO6, TARS1, TARS2, TBCA, TBCB, TBCD, TCERG1, TCP1, TECR, TEFM, TEX10, TFAM, TFB1M, THOC1, THOC5, THOC7, TICRR, TIMELESS, TIMM10, TIMM22, TIMM44, TIMM50, TINF2, TIPRL, TKT, TMA16, TMED10, TMED2, TMEM258, TMEM41B, TNPO3, TOMM22, TOMM40, TOP1, TOP2A, TOP3A, TOPBP1, TP53RK, TPR, TPT1, TPX2, TRAIP, TRAPPC1, TRAPPC11, TRAPPC3, TRAPPC4, TRAPPC8, TRIAP1, TRMT5, TRMT6, TRMT61A, TRNAU1AP, TRRAP, TRUB2, TSEN2, TSEN54, TSG101, TSLIG1, TSLIG3B, TSR1, TSR2, TTC1, TTC27, TTF1, TTF2, TTI1, TTK, TUBA1B, TUBB, TUBD1, TUBE1, TUBG1, TUBGCP3, TUBGCP4, TUBGCP6, TUFM, TUT1, TXN, TXNL4A, U2AF1, U2AF2, U2SURP, UBA1, UBA2, UBA3, UBE2I, UBE2M, UBE3D, UBL5, UBR4, UBTF, UCHL5, UMPS, UPF1, UPF2, UQCRC1, UQCRFS1, UQCRQ, URB1, URB2, URI1, URM1, UROD, USE1, USP36, USP37, USP39, USP5, USPL1, UTP14A, UTP15, UTP18, UTP20, UTP6, UVRAG, UXT, VARS1, VCP, VMA12, VMA22, VMP1, VPS13D, VPS25, VPS29, VPS52, VPS53, VPS72, WARS1, WARS2, WBP11, WDHD1, WDR12, WDR18, WDR25, WDR3, WDR33, WDR36, WDR4, WDR43, WDR46, WDR5, WDR55, WDR70, WDR74, WDR75, WDR77, WDR82, WEE1, WNK1, XAB2, XPO1, XPO5, XRCC2, XRCC3, XRCC6, XRN1, XRN2, YARS1, YARS2, YEATS2, YEATS4, YJU2B, YKT6, YRDC, YTHDC1, YY1, ZBTB11, ZBTB17, ZBTB35, ZC3H18, ZC3H8, ZCCHC9, ZCRB1, ZFC3H1, ZMAT2, ZMAT5, ZNF143, ZNF207, ZNF335, ZNF407, ZNF574, ZNF622, ZNHIT6, ZZZ3
Column: 41467_2021_24841_MOESM12_ESM.xlsx-Common_essentials-gene
Caption: and LFC values of sgRNAs targeting the spliceosomal, ribosomal, and proteasomal gene sets from KEGG**10**  Supplementary Data 10

Genes (750): ABCG8, ACCSL, ACTL7A, ACTL7B, ACTL9, ADAD1, ADAM18, ADAM2, ADAM20, ADAM30, ADH7, AFM, AICDA, AIPL1, ALPI, ALX3, ANKRD30A, ANTXRL, APOA4, APOBEC1, APOF, AQP8, ARGFX, ART1, ASB17, ASIC5, ASZ1, ATOH1, ATP4B, ATP6V1G3, B3GNT6, BANF2, BARHL1, BMP10, BPIFA1, BPIFA3, BPIFB3, BPIFB6, BPIFC, BRDT, BSND, C10orf120, C10orf53, C16orf78, C17orf78, C1orf146, C20orf173, C8A, C8B, CABP2, CABP5, CABS1, CACNG2, CACNG3, CACNG5, CATSPER4, CCDC172, CCDC83, CCKAR, CCL1, CCT8L2, CD200R1L, CDCP2, CDX2, CEACAM7, CELA2A, CELA3A, CELA3B, CER1, CETN1, CFHR2, CFHR5, CHAT, CHRNA6, CHRNB3, CLCA1, CLDN17, CLEC2A, CLEC3A, CLEC6A, CLRN1, CNBD1, CNGB3, CNPY1, CNTNAP5, COL20A1, COX7B2, CRNN, CRX, CRYGB, CSH1, CSHL1, CSN2, CSN3, CST11, CST4, CST5, CST8, CST9, CST9L, CSTL1, CTCFL, CTRB1, CYLC2, CYP11B1, CYP11B2, CYP26C1, CYP2A13, CYP2C19, CYP4A22, CYP7A1, DAZL, DCAF4L2, DDI1, DDX4, DEFA5, DEFA6, DEFB103B, DEFB104A, DEFB106A, DEFB118, DEFB123, DEFB126, DEFB127, DEFB129, DMP1, DMRT1, DMRTB1, DMRTC2, DPRX, DRD3, DRGX, DSG4, DSPP, DTX2, DUXA, EFCAB3, EGR4, ENTHD1, EVX1, F13B, FABP2, FCRL4, FEZF1, FEZF2, FFAR1, FGF3, FGF4, FGF6, FIGLA, FLG2, FNDC7, FNDC9, FOXB1, FOXB2, FOXD4L4, FOXE3, FOXN1, FOXR1, FRG2, FSCB, FUT5, FUT9, G6PC1, GABRA1, GABRA6, GALNTL5, GALR1, GALR3, GARIN3, GARIN4, GARIN6, GBP7, GCG, GCM2, GDF2, GFRA4, GFRAL, GH2, GHRH, GHSR, GJA10, GJA8, GK2, GKN2, GLRA1, GLT6D1, GML, GOT1L1, GPR139, GPR148, GPR151, GPR152, GPR26, GPR31, GPR32, GPR45, GPR52, GPR78, GPRC6A, GPX5, GPX6, GRM4, GRM5, GRM6, GSC2, GSTA5, GSX1, GSX2, GUCA2A, H1-8, H2AC1, H2BC1, H4C7, HAO1, HCRTR2, HDGFL1, HMX1, HOXB1, HOXD12, HRG, HRH3, HTN3, HTR1A, HTR3C, HTR3D, HTR3E, HTR5A, HTR6, IAPP, IFIT1B, IFNA10, IFNA14, IFNA16, IFNA17, IFNA2, IFNA21, IFNA4, IFNA5, IFNA6, IFNA7, IFNA8, IFNB1, IFNK, IFNW1, IL12B, IL13, IL17A, IL17F, IL21, IL22, IL25, IL26, IL3, IL31, IL36A, IL36B, IL36RN, IL38, IL9, INS, INSL5, INSL6, INSM2, INSRR, IQCF1, IRGC, ISX, IZUMO2, KASH5, KCNA10, KCNB2, KCNG4, KCNK10, KCNK16, KCNK18, KCNV1, KHDC3L, KIF2B, KIR2DL1, KIR3DL3, KLK12, KLK9, KRT2, KRT25, KRT26, KRT28, KRT33A, KRT35, KRT36, KRT37, KRT38, KRT40, KRT71, KRT73, KRT74, KRT75, KRT76, KRT77, KRT78, KRT82, KRT84, KRT85, KRT86, KRT9, KRTAP1-1, KRTAP10-1, KRTAP10-10, KRTAP10-11, KRTAP10-12, KRTAP10-2, KRTAP10-4, KRTAP10-5, KRTAP10-6, KRTAP10-8, KRTAP10-9, KRTAP11-1, KRTAP13-1, KRTAP13-2, KRTAP13-3, KRTAP13-4, KRTAP15-1, KRTAP17-1, KRTAP19-3, KRTAP23-1, KRTAP26-1, KRTAP3-2, KRTAP4-11, KRTAP4-12, KRTAP4-2, KRTAP4-4, KRTAP4-7, KRTAP5-2, KRTAP9-2, KRTAP9-3, KRTAP9-4, LALBA, LBX1, LCN9, LCT, LGALS13, LGALS14, LHFPL5, LHX3, LHX5, LIM2, LIN28A, LIPM, LRIT1, LRIT2, LRRC10, LYZL1, LYZL6, MAS1, MAS1L, MBD3L1, MBD3L2, MBL2, MC2R, MC3R, MC5R, MEP1A, MEP1B, MEPE, MFRP, MMD2, MMP20, MMP21, MMP26, MMP27, MOGAT3, MORC1, MRGPRD, MRGPRX1, MRGPRX2, MRGPRX4, MS4A10, MS4A13, MS4A5, MSGN1, MT1B, MTNR1B, MUC17, MUC7, MYBPC3, MYF5, NANOGNB, NANOS2, NCR2, NDST4, NEBL, NEUROD2, NEUROD4, NEUROD6, NEUROG1, NKX2-1, NKX2-2, NLRP4, NLRP5, NLRP8, NLRP9, NMS, NOTO, NOX3, NPFFR1, NPHS2, NPSR1, NPVF, NR2E1, OC90, OLIG2, OLIG3, OPALIN, OPN5, OR10A2, OR10A4, OR10A5, OR10H1, OR10H2, OR10H3, OR10J1, OR10R2, OR10S1, OR10Z1, OR11A1, OR12D3, OR13C3, OR13D1, OR14A16, OR1A1, OR1A2, OR1D2, OR1E1, OR1E2, OR1G1, OR1L6, OR1N2, OR1S2, OR2AK2, OR2AT4, OR2C1, OR2C3, OR2D2, OR2D3, OR2G2, OR2G3, OR2H1, OR2J2, OR2L3, OR2T1, OR2T10, OR2T12, OR2T2, OR2T27, OR2T33, OR2T4, OR2T5, OR2W1, OR3A1, OR3A2, OR3A3, OR4C11, OR4C3, OR4D1, OR4D10, OR4D11, OR4D9, OR4K17, OR51B6, OR51D1, OR51F2, OR51T1, OR51V1, OR52A1, OR52A5, OR52B2, OR52B6, OR52E8, OR52I2, OR52K2, OR52L1, OR52M1, OR52W1, OR56A1, OR56A4, OR56B1, OR5AU1, OR5C1, OR5I1, OR5M1, OR5M10, OR5P2, OR5P3, OR5T1, OR5T2, OR5T3, OR5V1, OR5W2, OR6A2, OR6K6, OR6S1, OR6V1, OR7A17, OR7C2, OR7D4, OR7G2, OR8A1, OR8B8, OR8G5, OR8U1, OR9Q2, OTOP1, OTOP3, OTOR, OTP, OTX2, PANX3, PAX1, PAX4, PBOV1, PDCL2, PDE6H, PDILT, PDX1, PDYN, PGK2, PGLYRP2, PGLYRP3, PIWIL1, PIWIL3, PLA2G2E, PLA2G2F, PLA2G4E, PNLIP, PNLIPRP1, PNPLA5, POM121L12, POTED, POTEG, POTEH, POU4F2, POU4F3, POU5F2, PPP3R2, PRAMEF1, PRAMEF2, PRAMEF4, PRAMEF7, PRB1, PRB4, PRDM13, PRDM14, PRDM7, PRDM9, PRG3, PRLH, PRLHR, PROP1, PRSS33, PRSS37, PRSS38, PRSS55, PRSS58, PSKH2, PTF1A, RAX, RAX2, RBM46, RBMXL2, RBP3, RBPJL, RD3, RDH8, REDIC1, REG3A, RESP18, RETNLB, RFPL3, RFPL4B, RFX6, RHO, RNASE10, RNASE11, RNASE12, RNASE13, RNASE8, RNASE9, RND2, RNF113B, RNF17, RP1, RP1L1, RPE65, RPTN, RTP1, RTP2, RXFP2, RXFP3, S100A7A, SAMD7, SCGB1D1, SCN10A, SCRT2, SDR9C7, SEC14L3, SEMG2, SEPTIN14, SERPINA12, SERPINA9, SERPINB12, SHCBP1L, SI, SIGLECL1, SIX6, SLC10A2, SLC13A1, SLC17A2, SLC17A6, SLC18A3, SLC22A12, SLC22A13, SLC22A25, SLC22A6, SLC22A8, SLC22A9, SLC25A2, SLC25A31, SLC2A2, SLC2A7, SLC32A1, SLC34A1, SLC36A3, SLC39A12, SLC6A18, SLC6A5, SLC6A7, SLC7A13, SLCO1B1, SLCO6A1, SLITRK1, SOHLH1, SOX1, SOX14, SP8, SPACA1, SPACA7, SPATA16, SPATA21, SPEM1, SPINK14, SPO11, SPPL2C, SPRR4, SSTR4, STATH, SULT6B1, SUN5, TAAR1, TAAR2, TAAR5, TAAR6, TAAR8, TAS1R2, TAS2R1, TAS2R13, TAS2R16, TAS2R39, TAS2R40, TAS2R41, TAS2R42, TAS2R43, TAS2R46, TAS2R50, TAS2R60, TAS2R7, TAS2R8, TAS2R9, TBC1D21, TBPL2, TBR1, TBX10, TCHHL1, TEDDM1, TEX101, TEX55, TFAP2D, TGM6, TKTL2, TLX1, TMEM132D, TMEM174, TMEM207, TMEM225, TMIGD1, TMPRSS11A, TMPRSS11B, TMPRSS11F, TMPRSS12, TMPRSS15, TNR, TPD52L3, TPH2, TPRX1, TPTE, TREML4, TRHR, TRIM40, TRIM42, TRIM43, TRIM48, TRIM60, TRIM67, TRIML1, TRPC7, TRPM1, TRPV5, TSBP1, TSGA13, TSHB, TSPAN16, TSPO2, TSPYL6, TSSK1B, TSSK2, TXNDC8, TYR, UBQLN3, UMOD, UROC1, USP29, UTS2R, VAX1, VN1R2, VN1R4, VPREB1, VRTN, VSX2, WFDC10A, WFDC11, WFDC9, XKR7, ZG16, ZIM3, ZNF648, ZNF679, ZNF804B, ZNRF4, ZP2, ZP4, ZSWIM2
Column: 41467_2021_24841_MOESM12_ESM.xlsx-nonessentials-gene
Caption: and LFC values of sgRNAs targeting the spliceosomal, ribosomal, and proteasomal gene sets from KEGG**10**  Supplementary Data 10

Genes (810): AARS1, ABCE1, ABCF1, ACACA, ACTB, ACTR10, ADSL, AFG2A, AFG2B, AIRIM, ALDOA, ALG1, ALG13, ALG1L2, ALG2, AMD1, AMY1B, ANAPC1, ANAPC11, ANAPC2, ANKLE2, ANKRD49, AP2S1, AQR, ARF4, ARF6, ARIH1, ARMC7, ARPC4, ATIC, ATP1A1, ATP2A2, ATP5F1A, ATP6AP1, ATP6AP2, ATP6V0B, ATP6V0C, ATP6V0D1, ATP6V1A, ATP6V1B2, ATP6V1D, ATP6V1E1, ATP6V1F, ATP6V1G1, AURKA, AURKB, BANP, BIRC5, BRF1, BRIX1, BUB1B, BUB3, BUD23, BUD31, CAD, CAPZB, CARS1, CCNB1, CCND1, CCT2, CCT3, CCT4, CCT6A, CCT7, CDC16, CDC20, CDC27, CDCA8, CDIPT, CDK1, CDK12, CDK7, CEBPZ, CENATAC, CENPK, CENPM, CENPN, CFAP20, CFAP298, CGB1, CGB5, CGB8, CHAF1B, CHD4, CHEK1, CHERP, CHMP4B, CHMP6, CHURC1-FNTB, CIAO2B, CKAP5, CLP1, CLTC, CMPK1, CMTR1, COA5, COA6, COA7, COASY, COPA, COPB1, COPB2, COPS2, COPS5, COX15, COX17, COX4I1, COX6B1, CPSF2, CPSF3, CPSF4, CRCP, CRNKL1, CSE1L, CTPS1, CTR9, DAD1, DARS1, DBR1, DCAF1, DCAF7, DCTN4, DCTN5, DCTN6, DDOST, DDX10, DDX18, DDX20, DDX21, DDX23, DDX42, DDX49, DDX51, DDX52, DDX54, DDX55, DHFR, DHODH, DHPS, DHX15, DHX16, DHX33, DHX35, DHX36, DHX37, DHX38, DHX8, DHX9, DIS3, DKC1, DMAP1, DNA2, DNAJC11, DNAJC17, DNAJC8, DNLZ, DNM2, DNMT1, DOHH, DOLK, DPAGT1, DPH2, DPH3, DPH5, DPH6, DTL, DTYMK, DUT, DYNLRB1, EARS2, EEF1A1, EEF2, EEFSEC, EFTUD2, EIF1AX, EIF2B3, EIF2B5, EIF2S1, EIF2S2, EIF2S3, EIF3A, EIF3B, EIF3C, EIF3CL, EIF3E, EIF3I, EIF4A1, EIF4A3, EIF4E, EIF4G1, EIF5, EIF6, ELAC2, ELOB, ELP2, ELP3, ENO1, EPRS1, ERCC2, ERCC3, ERH, ESF1, ETF1, EXOSC10, EXOSC4, FAM25G, FARSA, FAU, FBXW11, FCF1, FDX2, FDXR, FIP1L1, FNTA, FPGS, FTSJ3, FUBP1, G6PD, GAPDH, GART, GET1, GFER, GFM1, GFPT1, GGPS1, GINS2, GINS3, GINS4, GLRX5, GMPPB, GMPS, GNB1L, GNL2, GOLGA6L1, GOSR2, GPKOW, GPN1, GPN2, GPX4, GRPEL1, GSPT1, GTF2A2, GTF2B, GTF2H1, GTF2H4, GTF3C3, GTF3C5, GTPBP4, H3-3A, HARS1, HAUS4, HCFC1, HINFP, HMGCS1, HNRNPC, HNRNPK, HNRNPU, HSCB, HSP90B1, HSPA5, HSPA9, HSPD1, HSPE1, HSPE1-MOB4, HYPK, IARS1, IARS2, ICE2, IGBP1, ILF2, IMP3, INTS1, INTS10, INTS14, INTS15, INTS6, INTS7, INTS9, IPO13, ISCA1, IST1, ISY1, ISY1-RAB43, ITGA3, ITGB1, KARS1, KCMF1, KIF11, KIF23, KPNB1, KTI12, LARS1, LARS2, LENG8, LIAS, LIPT2, LONP1, LRPPRC, LRRC37A, LRRC37A3, LSM11, LSM2, LSM4, LSM5, LSM6, LSM7, LSM8, LTO1, LUC7L3, LYRM4, MAK16, MARS2, MAT2A, MBTPS2, MCM3, MCM5, MCM7, MCMBP, MCRS1, MDN1, MED11, MED14, MED28, MED4, MED8, MEPCE, METAP1, METAP2, METTL14, METTL16, METTL3, MFAP1, MFN2, MMS19, MMS22L, MOB4, MOCS3, MPHOSPH10, MRPL15, MRPL38, MRPL4, MRPL43, MRPL46, MRPS12, MRPS14, MRPS18A, MRPS21, MRTO4, MTHFD1, MTREX, MVK, MYBL2, MYC, NAA10, NAA15, NAA20, NAA50, NACA, NAMPT, NARS1, NAT10, NBPF14, NBPF15, NCAPD3, NCAPG2, NCBP1, NDOR1, NEDD8, NELFCD, NFS1, NHP2, NIP7, NIPBL, NKTR, NLE1, NMD3, NOC2L, NOC4L, NOL10, NOL12, NOL6, NOL9, NOP16, NOP56, NOP58, NPIPB6, NR2C2AP, NRBP1, NSF, NSMCE3, NUBP1, NUBP2, NUCLEOLIN, NUDC, NUDT21, NUF2, NUP155, NUP160, NUP214, NUP62, NUP85, NUP88, NUP98, NUTF2, NVL, NXF1, ORC3, PAFAH1B1, PAICS, PAK1IP1, PCBP1, PCBP2, PCNA, PDCD11, PDCD6IP, PDCD7, PES1, PET117, PFAS, PFDN2, PFDN5, PGAM1, PGD, PGS1, PHAX, PHB1, PHB2, PHF5A, PLK1, PLK4, PMPCA, PMPCB, PNPT1, POLA2, POLD1, POLD2, POLE, POLE2, POLG2, POLR1A, POLR1B, POLR1C, POLR1E, POLR2B, POLR2C, POLR2D, POLR2E, POLR2F, POLR2G, POLR2I, POLR2L, POLR3A, POLR3B, POLR3C, POLR3H, POLR3K, POLRMT, POP1, POP5, POP7, PPAN, PPAT, PPCDC, PPCS, PPIAL4E, PPIAL4G, PPIL2, PPP1CB, PPP1R11, PPP1R7, PPP4C, PPP6C, PPRC1, PPWD1, PRC1, PREB, PRELID1, PRELID3B, PRIM1, PRMT1, PRMT5, PRORP, PRPF38A, PRPF38B, PRPF4, PRPF40A, PRPF8, PSMA2, PSMA3, PSMA4, PSMA5, PSMA6, PSMA7, PSMB1, PSMB2, PSMB3, PSMB4, PSMB5, PSMB6, PSMB7, PSMC1, PSMC2, PSMC4, PSMC6, PSMD12, PSMD13, PSMD14, PSMD3, PSMD4, PSMD6, PSMD7, PSMG1, PSMG2, PSMG3, PSTK, PTP4A2, PTPMT1, PTPN23, PWP1, PWP2, PYROXD1, QRSL1, RABGGTB, RAC1, RACGAP1, RACK1, RAD1, RAD51, RAD51C, RAD51D, RAD9A, RARS2, RBBP4, RBM19, RBM22, RBM39, RBX1, RCC1L, RCL1, RFC3, RFC5, RHEB, RNGTT, RNMT, RPA2, RPA3, RPAP1, RPAP3, RPE, RPF2, RPL10A, RPL11, RPL12, RPL15, RPL17, RPL17-C18orf32, RPL18, RPL18A, RPL19, RPL21, RPL23A, RPL24, RPL26, RPL27, RPL27A, RPL28, RPL3, RPL30, RPL31, RPL32, RPL34, RPL35, RPL36, RPL37A, RPL39, RPL4, RPL5, RPL6, RPL7, RPL7L1, RPL8, RPLP0, RPLP2, RPP21, RPP30, RPRD1B, RPS10, RPS10-NUDT3, RPS13, RPS14, RPS15, RPS15A, RPS16, RPS17, RPS18, RPS19, RPS2, RPS20, RPS23, RPS24, RPS25, RPS26, RPS27, RPS3A, RPS4X, RPS6, RPS7, RPS8, RPS9, RPSA, RRM1, RRN3, RRP1, RRS1, RSL1D1, RSL24D1, RTCB, RTEL1, RUVBL1, RUVBL2, SACM1L, SAE1, SAP18, SARS2, SBDS, SBNO1, SDAD1, SDE2, SDHA, SDHB, SDHC, SEC13, SEC61A1, SEPHS2, SEPTIN7, SF1, SF3A3, SF3B1, SF3B2, SF3B3, SF3B4, SF3B5, SFPQ, SHQ1, SKA2, SKP1, SLC25A19, SLC33A1, SLC35B1, SLC7A5, SMC1A, SMC2, SMC4, SMC6, SMN1, SMNDC1, SMU1, SNAP23, SNF8, SNRNP25, SNRNP40, SNRPD1, SNRPD2, SNRPD3, SNRPE, SNRPF, SOD1, SPDYE2, SPOUT1, SRP14, SRP54, SRP9, SRSF1, SRSF2, SRSF6, SRSF7, SSU72, STAMBP, STARD7, STRAP, SUPT16H, SUPT6H, SYS1, TAF1B, TAF1C, TAF2, TAF6, TANGO6, TBC1D3B, TBC1D3C, TBC1D3D, TBC1D3H, TBC1D3I, TBC1D3K, TBCC, TBCD, TBCE, TCP1, TEAD1, TECR, TEDC1, TERF2, TFAM, TFRC, TGIF1, TGS1, THAP1, THG1L, THOC3, TICRR, TIMELESS, TIMM10, TIMM9, TINF2, TIPIN, TKT, TNPO3, TOMM20, TOMM22, TOP2A, TOP3A, TOPBP1, TP53RK, TPI1, TPK1, TPR, TPRKB, TPT1, TPX2, TRAPPC1, TRAPPC11, TRAPPC3, TRAPPC5, TRMT112, TRMT5, TRPM7, TSR2, TTC27, TUBA1B, TUBB, TUBGCP3, TUBGCP4, TUFM, TUT1, U2AF1, U2AF2, UBA1, UBA3, UBA52, UBE2F, UBE2I, UBE2N, UBR4, UFC1, UHRF1, UQCRB, UQCRC1, UQCRC2, URI1, UROD, USO1, USP39, USP8, USPL1, UTP11, UTP15, UTP20, UTP3, UTP4, UTP6, UXS1, UXT, VARS1, VARS2, VCP, VHL, VMA22, VMP1, VPS18, VPS25, VPS28, VPS72, WDR1, WDR12, WDR18, WDR25, WDR3, WDR36, WDR43, WDR46, WDR70, WDR74, WDR75, WDR77, WDR82, WDR83, XPO1, XPO5, XRCC5, XRCC6, YARS2, YKT6, YRDC, ZC3H8, ZCRB1, ZNF626, ZNG1E, ZNHIT2, ZPR1, ZRSR2
Column: 41467_2021_24841_MOESM6_ESM.xlsx-Essential_venn_diagram-Gene_Id_associated_with_Venn_Diagram_in_Figure_3A
Caption: directly attributed to the oncogene–in this case, cell survival upon EGFR inhibition (Supplementary Data **4**)  Supplementary Data 4

Genes (237): ABHD17A, ABT1, ACLY, ACTL6A, ADGRE5, AFF3, AKIRIN2, ALAD, ANKLE1, ANXA11, AQP7, ARNT, ARRDC2, ASAP1, ASCC3, ATP5F1E, ATRIP, ATXN7L3, AUP1, AVP, BARD1, BECN1, BOP1, BPTF, BRD4, BYSL, C4orf46, CAB39, CCAR1, CCDC12, CD151, CD58, CDC123, CENPT, CERS4, CGB2, CGB3, CHD8, CNGA3, CNOT1, CNOT9, COX6C, CT47A6, CTDNEP1, CTDP1, CWC22, CYC1, DCTN2, DCTN3, DCUN1D1, DDX24, DDX28, DDX6, DEPP1, DGCR8, DNAAF10, DNAJC2, DNM1L, DPH1, DPM1, DYRK2, ECT2, EEF1G, EIF3F, ELP5, EMC3, EMC4, EMC6, ERBB3, ERO1A, EXOC3, EXOC4, FARSB, FBXO5, FCGRT, FECH, FEN1, FLII, FOXD4L6, GABPA, GANAB, GCSH, GEMIN7, GET4, GHDC, GOLGA6L6, GOLGA8J, GPATCH1, GPHRA, GPHRB, GPR162, GSTM2, GTF2A1, GTF3C4, H4C15, HAUS7, HMBS, HMGB1, HOXC13, HROB, IFITM3, IGFL4, ILK, IPMK, ISYNA1, KANSL1, KANSL2, KEAP1, KIF4A, KIR3DL2, KRTAP4-7, LAIR2, LIMS1, LIN37, LRRC10, MAP1LC3A, MAU2, MCM3AP, MEAF6, MECR, MED12, MED16, MESD, MIOS, MLST8, MRPL14, MRPL19, MRPL28, MRPL44, MRPL45, MRPL52, MRPL53, MRPS33, MRPS7, MTERF4, MTIF2, MTPAP, NABP2, NBAS, NBPF8, NCAPD2, NDC80, NDUFB8, NEURL2, NOP14, NOTO, NRDE2, NSMCE1, NUP107, OGT, OR10H1, ORC6, OSCAR, OTOP2, PDE4C, PDE4DIP, PHOSPHO1, PIK3CA, PINX1, PKMYT1, PMF1, PMVK, POLA1, POLG, POTEB, PPIH, PPOX, PRKCG, PRPF18, PRPF3, PRR12, PRR19, PRX, PSMG4, RAB10, RAB6A, RABIF, RANBP9, RARG, RELB, RETN, REV1, RIC8B, RPF1, RRAGC, SAA2, SCFD1, SEC61B, SHC1, SHFL, SMARCC2, SNAP29, SNAPC5, SNRPB, SOD2, SPPL3, SRRD, SSRP1, STEEP1, STX4, SUCO, SUPT5H, TAF13, TBC1D3L, TBCK, TEKT4, TFAP2C, TIMM23, TM2D1, TMEM145, TOP1, TRIT1, TSLIG3B, TSR1, TTC1, TTF2, TTI1, TTK, TUBD1, TUBGCP5, UAP1, UBE2S, URB2, UROS, VOPP1, VPS45, VPS51, VPS52, WAPL, WDR33, YEATS4, ZBTB17, ZC3H4, ZFC3H1, ZNF2, ZNG1A, ZNHIT3
Column: 41467_2021_24841_MOESM6_ESM.xlsx-Essential_venn_diagram-Unnamed_1
Caption: directly attributed to the oncogene–in this case, cell survival upon EGFR inhibition (Supplementary Data **4**)  Supplementary Data 4

Paper: PMC8352964 (part 1 of 2)
